Source: Rummagene, which extracts columns of genes from supplementary tables. Genes are given as human symbols even where the study used another organism, and not in the table's order.

Genes (7): RUNX2, IBSP, BGLAP, GAPDH, COL1A1, SPRY4, SPP1
Column: 41419_2019_1949_MOESM1_ESM.docx-0-Gene
Caption: were normalized to the expression of GAPDH. Primers sequences are shown in Supplementary Table **1**  Supplementary figures and table

Paper: PMC6811559
